Paper: PMC5355934
Source: Rummagene, which extracts columns of genes from supplementary tables. Genes are given as human symbols even where the study used another organism, and not in the table's order.

Column: bjc20178x1.docx-0-Supplementary_Table_1_SiRe_reference_range
Caption: Click here for additional data file
Genes (6): BRAF, EGFR, KIT, KRAS, NRAS, PDGFRA
